Paper: PMC13591893
Gene lists read by software from the paper's tables and supplementary files (Rummagene). Names were converted to human gene symbols, whatever the organism studied; row order is not kept.

Column: 12883_2026_5109_MOESM1_ESM.docx-0-Assay
Genes (75): ADA, ARTN, AXIN1, CCL11, CCL13, CCL19, CCL2, CCL20, CCL23, CCL25, CCL28, CCL3, CCL4, CCL7, CCL8, CD244, CD274, CD40, CD5, CD6, CD8A, CDCP1, CSF1, CST5, CX3CL1, CXCL1, CXCL10, CXCL11, CXCL5, CXCL6, CXCL8, CXCL9, DNER, FGF19, GDNF, HGF, IL10, IL10RB, IL12B, IL13, IL17A, IL17C, IL18, IL2, IL20RA, IL2RB, IL33, IL4, IL5, IL6, IL7, KITLG, LIF, LIFR, LTA, MMP10, NGF, NRTN, NTF3, OSM, S100A12, SIRT2, SLAMF1, STAMBP, SULT1A1, TGFA, TNF, TNFRSF11B, TNFRSF9, TNFSF10, TNFSF11, TNFSF12, TNFSF14, TSLP, VEGFA
